Gene lists read by software from the paper's tables and supplementary files (Rummagene). Names were converted to human gene symbols, whatever the organism studied; row order is not kept.

Genes (6): GAPDH LRP1 APOB ACSL1 FAS PNPLA2
Column: fphys-12-685968.nxml--Target_gene
Caption: The selected genes and the primer sequences for the corresponding genes are shown in **Table 1**  Sequences of primers used to express specific mRNAs by RT q-PCRACSL1ACCFASCPT1ATGLPPARγLRP1GAPDHAPOB

Paper: PMC8236708
